Gene lists read by software from the paper's tables and supplementary files (Rummagene). Names were converted to human gene symbols, whatever the organism studied; row order is not kept.

Genes (21): CFAP36 DCD GPBP1 HNRNPD HSPA1A IKZF5 IMPDH2 KEAP1 MED21 MID1IP1 MYBPH NAP1L5 NAT9 PGAM1 PNMA1 PSME3IP1 RAB27A SGPL1 TAF10 TP53 ZNF696
Column: cancers-15-02259.nxml--Marker; cancers-15-02259.nxml--Protein_Name
Caption: significant with p-values < 0.05. Performance for all 26 biomarkers tested are listed in **Table 4**  Performance of 26 Biomarkers for Discerning Between the Actionable and Non-actionable Cohorts. Individual biomarker performances were compared between actionable and non-actionable nodules via the Mann–Whitney U TestMID1IP1PNMA1PGAM1HNRNPDMED21IMPDH2SGPL1ZNF696GPBP1Annexin 2NAT9TP53Annexin 1NIP30TAF10RAB27AKEAP1Ubiquillin 1HSP70MYBPHNAP1L5IKZF5Ubiquillin2Dr1DCDCFAP36

Paper: PMC10136536
